Paper: PMC6203085
Gene lists read by software from the paper's tables and supplementary files (Rummagene). Names were converted to human gene symbols, whatever the organism studied; row order is not kept.

Column: ott-11-7205.nxml--miR-424-5p
Caption: of 55 unique experimentally validated targets were identified for members of the miR-503 cluster (**Table 2**)  Experimentally validated targets of members of the miR-503 clusterAKTANGPT2BIRC5bBMP7COL1A1CTTNEGFRFTSJ2FZD7ILKMTDHMYCNOTUB1fPIK3R1RUNX2
Genes (20): CCND1, CCND3, CCNE1, CCNF, CDC14A, CDC25A, CDK6, CHEK1, CUL2, E2F7, EPAS1, FGFR1, KIF23, MAP2K1, MYB, PLAG1, RICTOR, SMAD3, TNFAIP1, WEE1

Column: ott-11-7205.nxml--miR-503-5p
Genes (12): BCL2, CCND1, CDH1, DDHD2, E2F3, FANCA, IGF1R, IKBKB, RICTOR, SMAD2, TRAF5, ZNF217

Column: ott-11-7205.nxml--miR-542-3p
Genes (15): AKT1, ANGPT2, BIRC5, BMP7, COL1A1, CTTN, EGFR, FZD7, ILK, MRM2, MTDH, MYCN, OTUB1, PIK3R1, RUNX2
